Paper: PMC11489344
Gene lists read by software from the paper's tables and supplementary files (Rummagene). Names were converted to human gene symbols, whatever the organism studied; row order is not kept.

Column: mmc1.pdf-0-Gene_Name; mmc1.pdf-0-Ensembl; mmc3.pdf-15-Gene_Name; mmc3.pdf-15-Ensembl
Genes (31): FSIP2 RAP1B FER UGGT2 ZBTB41 VWA1 SOCS5 TPGS1 ZDHHC21 ANKRD36 CCDC82 DNAH14 FEM1C DPY19L4 USP15 GRIK2 HFM1 MBD5 CALY LRRTM4 GABRA2 RPS6KA4 NDC1 SYT14 FAR1 ELOVL5 UNCX NKTR ANO5 PUM2 MATR3

Column: mmc1.pdf-1-CDKN2D; mmc1.pdf-1-ENSG00000129355; mmc3.pdf-16-CDKN2D; mmc3.pdf-16-ENSG00000129355
Genes (31): ATP5F1D ANTKMT ZNF771 TP53TG5 BTBD17 ZNF579 TMEM160 TMEM158 CORO1B PCSK1N TTC9B HES4 SLC10A3 CHCHD10 C1QTNF4 PRR7 ZNF580 CEBPB MRPL55 NDUFB7 INAFM1 C11orf96 FAM131C FAM171A2 MEX3D CBARP RPLP1 CITED4 GLTPD2 NICOL1 FGFBP3

Column: mmc2.xlsx-Sheet1-miR1_gene_targets; mmc2.xlsx-Sheet1-Unnamed_2
Genes (11): SLC7A8 PUM2 GRTP1 GRIK2 C12orf42 RXRG USP43 NAV1 HAGH TRAPPC6B ERLIN1

Column: mmc2.xlsx-Sheet1-miR2_gene_targets
Genes (33): VARS2 SATB2 CUTC MRPL33 GRIK1 OR2D2 MBP PRUNE2 PCDH9 MTHFD2 OR12D3 KLHDC9 OR5D14 TPM1 MAK16 RXFP2 SLC36A1 THAP12 GRIK2 FAR2 GAN SLC9B1 GRIK3 CHTF8 RASSF9 BABAM2 PTCHD4 CPT2 GDPD5 GATC IQCF3 DFFB NDUFA12

Column: mmc2.xlsx-Sheet1-Unnamed_4
Genes (32): RASSF9 GRIK3 CHTF8 MAK16 PTCHD4 FAR2 TPM1 THAP12 SLC9B1 GRIK1 CUTC GAN CPT2 MTHFD2 OR5D14 SLC36A1 RXFP2 GATC IQCF3 OR12D3 MBP DFFB KLHDC9 SATB2 PRUNE2 BABAM2 GRIK2 NDUFA12 MRPL33 GDPD5 VARS2 OR2D2
